Paper: PMC11841330 (part 1 of 2)
Gene lists read by software from the paper's tables and supplementary files (Rummagene). Names were converted to human gene symbols, whatever the organism studied; row order is not kept.

Column: 12888_2025_6512_MOESM1_ESM.xlsx-GSE27383-DEGs_of_GSE27383
Genes (2098): ZNF397 EXD3 PPARA PPM1B GRIP1 CASP4 DOT1L DENND1C GINS3 PCYOX1 ZBTB49 CKS2 XAF1 CDK12 PML IVNS1ABP YES1 SH2D2A BBS2 AAK1 CST7 FANCF ATP9A PAM IFFO2 TIGIT MOB3C RPA1 NDRG3 ICMT ZNF18 ANKRD27 RNF168 GPR174 PRDM2 FEM1B ZNF211 EARS2 KANSL3 FKBP4 GIPC1 ZNF235 PACS2 MIER3 TMEM181 ELP5 RAB11FIP4 LDOC1 CAMK2G ARPC5L KMT2D BCL9L AKT3 ZNF763 EXOC2 ZNF134 NHERF1 MRPL50 NDRG1 CANT1 NCLN KLHL26 TBX21 UQCC6 DHX35 PTCH1 SCRN1 EPG5 STIP1 MED28 PWWP2A SLC25A1 CHST12 FAM169A CALHM2 AKAP13 NEDD9 SZT2 PSME4 ESYT1 SMAD3 IL10RA L3MBTL4 ASTE1 PGBD2 TMEM223 HGS CFLAR DCAF7 ZCCHC14 APC SIRT2 SCML4 SCAF4 MT1X EED PKN1 ZNF823 TKTL1 SYNRG TRIM13 COQ3 ZBTB2 CEP126 NBEAL2 CYRIB DELE1 SBF1 NUP98 EXOSC3 AP1G1 DYNLL2 ILKAP IQSEC1 ZNFX1 FBXL18 GPD1L PHLDB2 DOK2 RAD9A USP25 CERS4 PTPRN2 SART3 STK10 SPDL1 FIGNL1 NABP1 RBM48 MAK16 PPP2R2B COL15A1 MTPAP BRAF NR3C1 FANCG CDK5R1 TBC1D9B SLF1 ZC3H10 THUMPD3 TGFBR3 RASGEF1A SH3BP4 WRAP73 B3GLCT SPATC1L CYP4V2 C12orf60 ZNF337 PRRC2A ZNF540 POLR2F LYAR ZIK1 JAK1 ZNF160 SEPHS1 RGS14 FICD TAF1 ANKMY1 CLIC3 RNF115 SURF6 POLR3B SEMA4F RPUSD3 FBXL6 ARHGAP9 PIDD1 RAP2B UBR1 LTBP3 KRT5 ZKSCAN5 KDM5A GALNT3 RMDN3 ENOSF1 GBF1 SENP8 NMT1 SCO1 CLIC5 ZNF777 USP24 SRRD DIP2A PIEZO1 MEX3C LNX2 ZBP1 FYN GATA6 DHRS3 ZXDA RAB9A PRRC2B CASP10 METRNL IL21R TRIM62 USB1 AP4B1 MED8 EPOR SLC30A1 PAXX RIMBP2 PYGB DENND2D ANKFY1 CYYR1 SLC25A38 ZNF260 LTK MRFAP1L1 NLRC3 ZNF557 BBX RMND5B C1orf52 CHD1 ZNF100 TCEANC GRHL1 MEN1 CRIPT GTPBP1 MINDY2 LOXL2 SMAD7 DHX34 MEPCE NPAT AUTS2 NPRL2 MCM7 ZNF418 PREP DENND4B AKAP8L PLAAT4 SAMD3 SLC15A4 POMT1 ZNF644 FZR1 GOT1 ZNF830 RABIF SASH3 TTC22 BSDC1 SSX2IP TMEM177 HDAC9 PCNX1 IL16 BRAP MARCHF7 INO80D AGAP1 UBOX5 PUS10 RASA3 CAAP1 MAP4K1 CCDC51 FANCA UBXN8 RHEBL1 TRMO HS3ST3B1 FEZ1 STARD3NL MTMR2 MYBL1 TRANK1 PDGFRB DIPK1A ABCB1 CRK MED6 ZBTB4 FAM81B BIVM ZNF641 GEMIN6 KLF12 NCAM1 PI4K2A SMC2 LASP1NB PVRIG SLFN5 TEX10 PIK3R5 ANKS1A USP36 TUBG2 HEG1 DGKZ RASSF1 TNFRSF9 DDHD1 PITPNC1 SDE2 CARD11 MECP2 ZNF276 CHTOP ELF4 YME1L1 KIZ CEP192 APPBP2 DFFB MICOS10 SLC25A35 C19orf25 ZNF740 MIEF1 WDR53 DFFA STAMBPL1 POU2F1 ZNF555 USP28 EHMT2 PRF1 THAP6 PHF23 COG5 ERG28 TMC6 KLHL21 TRIM28 GIGYF2 IDNK SDF2 EGFR BOLA3 METTL15 MRPL2 CYTH3 COG2 BYSL MED23 ZRANB3 SMARCA2 XRCC5 HOXB4 SERTAD1 EMSY RNF8 FLT3 TMEM245 NEDD1 SLC2A8 FMNL2 TRIM68 TTC9C BPTF ZNF764 TM2D3 CNOT6L POLR1E RFTN1 PRPF3 VPS33B NPHP4 CASP3 GOPC PSMD12 E4F1 RXRB ZDHHC13 RIMS3 SYTL2 PPM1F FEM1C FCHSD1 GFI1 TAF9B FHIP1B RAVER1 AKAP5 PRDM10 NCALD ZNF24 TCOF1 PWP2 PRDM15 ACTR1A AREL1 CCNL2 PTRH1 MFAP1 PRKCH INTS7 MACO1 ZNF383 ZNF250 NDUFB8 NIPAL3 GRK6 LEO1 C2CD2L GIMAP6 PPP1R14B ZFP90 RAP2A MTF2 SPOUT1 TAF10 GATA3 MCM3AP CBY1 MRPS5 PABIR1 CD40LG TSLIG3C PARP11 FAIM CNOT4 HSPB1 LPCAT1 TRIM21 PTPN22 SLAMF6 PLS3 SIRAL2 ARIH2 NAB2 NDFIP2 ENTR1 POM121C TRAF2 LEPROTL1 POC5 OSBPL3 TMEM43 TMEM68 TULP4 SLC2A4RG CACTIN SESN2 HEATR5B GTF3C1 RDH11 ABCF3 NUP210 ADAM8 HSPBAP1 TLE1 CD47 HECTD3 ST18 ZDHHC24 LIMS1 CLPTM1L EFNA4 ANKRD23 RABL6 TRIM32 MAZ KCTD13 DUSP14 DNPEP RBM28 GNAL PFAS CAPN12 PNPLA6 HERC4 SDF4 FBXO30 CYB5R5 ZNF805 PSMG4 ZNF174 PLOD3 LRRC8A FAM193A SIRT4 OGG1 PCMTD1 ZFP82 AQP10 NOMO3 SCAP LRRC57 MDM2 TBC1D31 MAP2K2 HARS2 ZNF708 CCDC77 GEMIN2 SVIL GOLGA1 LRIG2 SLC52A2 GNG2 HIC1 KBTBD2 ZFTRAF1 RPP14 PDZD4 NEMP2 EDRF1 LRCH3 RRN3 LRR1 FPGS CTBP2 GCC1 SHISAL2A ORAI1 GALNT6 SRM TASOR2 LYSMD3 ZMIZ2 SLC16A4 TADA1 PLS1 TSC22D4 MAD2L1BP OXSM ZBTB16 ABCA2 HYPK BCLAF3 SUPT6H CDK2AP2 AP2A1 WDR91 PLPP6 GZMA PPM1A GRAMD2B SMYD2 KRI1 WDR20 INPP1 DDX54 CROCC PIP4K2A HMOX2 IMMP1L ARID5A CABIN1 ITGA5 ZDHHC21 MFSD6 KBTBD6 HYLS1 RAB39B THAP7 LGR6 CCDC88C RHOBTB3 MAD1L1 STRN4 ZNF468 SEMA4C RSPRY1 HAUS6 TULP3 MYH9 CDK16 KRTCAP2 DBT ZNF200 DNAJB4 KDM5B IP6K1 ZNF439 SLC4A4 PPP2R2A EXO5 KCTD6 PTPN18 ABI2 PPP1R16B ZMYM3 NDUFAF4 CD247 LAX1 TXNDC15 KLRF1 KLHL27 NOTCH1 AMMECR1L UST AGK MAP4 HCST MOV10 GORASP2 PSMA5 CEP250 ATG9A VRK3 PIGU ATPSCKMT VAMP2 EYA3 HELZ CYB561 TGDS MTRFR GCN1 ZNF780A ZNF343 DLG5 IGIP ALKBH2 TAF15 RPAP2 HAVCR2 ZBTB11 SPOP MIS12 GON4L FAM110C RASAL3 ZDHHC8 PREX1 KCTD11 PRPF8 SNX20 USP47 LMTK2 PRSS23 ZNF506 ZFP36L2 RAB37 MRPS17 ZNF44 PPP2R5A LAIR2 ZNF251 SSH1 ODF2 YIPF5 ACIN1 SOS1 ERN1 GPATCH1 GFOD1 RAB22A PARS2 VCPIP1 C2orf42 DNAJB6 RBM4B PPME1 EXOSC4 PCNX3 LPCAT4 HMG20A CD300A SAYSD1 PFN1 TNIK ABL1 FANCM HDGFL3 POLM PRKX LAMA2 PLCH2 NFATC2 DNASE1 PPIL4 STAT4 ERCC6 MLC1 MORC2 TIA1 CUL4A ELOVL4 SERPINB9 PAPOLG MTRES1 KMT2A CHST11 PTPN4 WDR5B RAB5B FBXO44 PEX12 GLCCI1 MLYCD BRWD1 SH3BP5 PYGO2 RNF40 TLNRD1 FLNA WDR4 RIC8B GZMH TRIM47 RAP1A ZKSCAN3 PTPRM TEFM NOL4L KHDRBS1 KLRG1 ZNF341 NF2 AARS2 ESCO1 NUP153 STN1 USP20 WDR3 ZNF776 CENPT PPP1R3E PCSK7 S1PR1 ZNF70 ENPP5 B3GAT3 NAA40 TTI2 FASLG SIPA1 ABHD15 HDAC6 AKT1 PEX13 ZFYVE26 SIRT1 ARHGEF3 ZEB2 TAF1C MCRS1 ITPR2 PHRF1 ACTR5 ZKSCAN7 TXNDC9 ADRB2 HEATR5A APMAP ZNF600 RPRD1B RAB33A PEF1 ATG4D NAB1 SIDT1 ZNF514 PHF3 AASDHPPT CLDN12 NMUR1 TGFBR1 B3GALT6 NUMA1 STK35 PHF21A ALOX15B LEMD2 KATNB1 PPM1D TIMM29 GABPB2 ZNF420 AFAP1 PCBP4 SLCO4C1 ZZEF1 FMNL1 ZNF547 PRKD2 HS1BP3 TMEM117 B3GNT7 RNF213 SPOCK2 NRF1 CNNM3 CRKL GPRIN3 AGO2 TIMM21 PDE12 ZNF621 TRIP11 CLIP2 CD226 ERMP1 SLF2 CNOT3 SLC17A5 COG8 CSNK1D RAD51C ZBTB6 ABCF1 ADRA2A SNIP1 MAP2K5 POMGNT2 DDX52 SKP2 SMARCA4 CHD3 NMRAL1 KRCC1 CCNJL ADGRE5 MBP GDF11 KAT6B MCPH1 SIAH1 NANP MDN1 TPK1 PRPSAP1 TSPOAP1 AHCTF1 AXIN1 AGFG2 ZNF222 SUPT7L REX1BD LDB1 INTS2 ATP5IF1 ZBTB9 KIF3C CYCS IBA57 MCMBP CC2D1B NCR3 DLG3 ACTR8 DEF6 TRNAU1AP RSF1 C18orf54 BOLA1 MIB2 SLC75A1 DPAGT1 ZNF568 SEPTIN8 CC2D1A ZNF879 MTERF2 C2orf68 ZNF286A PLAC8 TRIM27 GNLY TBC1D32 SPTAN1 SIGMAR1 TSHZ1 GFM1 SMPD1 TMED4 ZAP70 ZFP3 ZNF432 SLC35F3 TYK2 UBA1 NIF3L1 AIRIM KLHDC3 MRTFA IL12RB1 NSUN4 ZNF577 ZNF227 JADE2 ASB1 DORIP1 ZNF709 NFE2L1 CHORDC1 URB1 FAM174C NABP2 ICAM3 ERBB2 TMEM185A FBXO8 METTL2B FASTKD2 PARP15 MPHOSPH9 SACM1L UPF1 EIF4G3 MEF2D PIK3CD FKRP DDX20 TNNI3K HNRNPR MTG2 HAPSTR1 ZNF500 ATP6V1H EIF2S1 POP1 SORBS2 SOX13 CROT TMEM39A ZSCAN21 STOM SPATA33 CEMIP2 TES PATZ1 UNK CIRBP TRIOBP ZNF791 R3HCC1 ZNF570 CHCHD4 PANK1 MACF1 TPM2 NUP214 XCL1 RIOK2 PDP2 HGH1 TUBD1 MINPP1 FAM222B RHOF DIAPH1 B4GALT6 ASCC2 ZSWIM3 CRLS1 YY1 KCNAB2 GOSR1 FAM120B CEP44 SHLD1 GRK5 XPO5 NME8 GIMAP7 MTHFSD M6PR MANBAL HSH2D NFATC3 MBLAC2 ERFE ATP2A3 CHAMP1 THRA ACKR3 TIGD7 ZKSCAN4 EIF5A2 FAM50B TMEM171 LIN37 SLC38A12 SAMM50 EML3 DTX3 ZNF148 SEC24C ACACA PIP4K2C CEP19 PKNOX1 CDK13 TLE5 SNTB2 BTN3A1 PPWD1 FOSL2 DDX51 TP53 DHFR2 RUSF1 SRPRB NPC1 RGS9 SLC25A53 KDM6A TMEM229B WDR35 WDR36 CCDC92 SHQ1 PSMB2 USP11 ZMYM6 TP53RK ZNF202 GPHRB PPRC1 HBP1 POLRMT CENPO GATC CSTF2T ALG9 C19orf12 PPP2R5C RASGRP1 SBK1 PSMB9 ALKBH5 TRIM11 RAP1GAP2 HOXB3 CD99 CEP83 BCR TSFM DNAJC17 IRF2BPL ZNF407 MTFP1 CCDC137 ZNF850 TFIP11 ZNF778 KLHL7 S1PR5 PIGO ANKRD17 CEP164 PPP1R10 METTL14 ELOVL6 MYNN CAPS VPS37A INPP4A CAPN5 ZNF331 ZNF366 ZNF264 TTC16 RANGAP1 SMG8 SLC5A3 SYNE1 RBM15B C1orf216 VPS37B PUS7 ATG16L1 ANTKMT PGAP6 GPN2 PKM BBS12 FBXL17 RPS6KA5 PAK3 SMIM29 IGFBP7 ZDHHC14 USP22 RAB11FIP3 FCRLB DXO NAA30 ALG12 MCM3 CD2BP2 PDCD7 ZNF564 TRAPPC10 ITPKC IL18R1 MSANTD2 CENPU SMAD4 GOSR2 FBXO22 MRPL34 TRIM56 NFATC2IP CDK8 YAE1 TBCB PIK3R4 CCDC134 COL6A2 ZNF574 CELSR3 MAPK1 HTT EEF1D SH2D1A RRP8 IL18RAP SLC25A12 MRPS9 EIF2B2 ZC3H14 ZNF827 PLEKHG3 PYHIN1 PLEKHO2 LMNB2 WDR6 LENG1 PPM1G UTP20 SLAMF7 FADD TSLIG3A KLRB1 SUV39H1 RASGRF2 ZSWIM8 ARID1A DHRS7 CHST14 IPO5 AKNA TIPE2 ZNF785 ZNF780B KCNK10 JRKL TBC1D1 KIF21B PPHLN1 HDAC4 UBE2Q1 FBRSL1 RNGTT KIFBP SYNE2 ZNF627 ARAP2 APBA3 SRSF1 MTLN SELPLG PROCR MPND C9orf40 TNFRSF25 TSEN54 ELMO2 CHAF1A COPZ2 PLA2G6 ZNF16 SLC1A5 LTBP4 LIPT1 ASXL2 RBM5 PIN4 ZNF304 ZNF45 GPM6A DOP1A RORA SUGP2 ITGAL ORC5 SLAIN2 PTPRB RNF34 RNASEH2C AGPAT3 EIF4EBP2 DTHD1 CDC34 ANKRD11 TSC22D2 ZSCAN9 CEP78 KPNB1 BFSP1 NAT1 HEXA SH2D3C TNPO1 NEK1 SEPTIN1 FAM162A ZNF696 NGRN ZNF576 FAF2 PLEKHF1 TTPAL RAC2 C6orf136 DCUN1D4 ITPR3 GALT KLHL9 NAPEPLD GIMAP1 CHST2 ST6GALNAC6 CLK1 CX3CR1 PPP1R13B KLHL24 ZNF529 DCAF15 TOGARAM2 INO80 PPIL2 AKT2 CKAP5 DCAF1 OTUD7B NKIRAS1 ICAM2 ANKRD54 ZBTB26 TLR3 ZNF436 WWP2 DDAH2 COL13A1 PDE4D VPS18 KLHL22 ATP7A NEGR1 LRRC41 MRPS26 SIGLEC7 RDH13 POLR1H CAPN15 RNASEH2A ZNF609 FYCO1 MTG1 UAP1 RUNX3 CDC42EP2 SERPINH1 TCF25 TAF6L SDHC PHF20 TMEM140 RTP4 KCMF1 LRPAP1 UQCC1 RBM25 ZNF510 CCDC127 BICD1 SLFN13 GPATCH2 MRPL49 AGPAT1 CHIC1 BTN3A3 AKAP10 BAHD1 UBE2V2 LTB PRKCZ TBC1D2B MED9 RAD1 NKG7 PSMD5 YPEL3 UBR2 HSPH1 CTPS1 ZBTB48 NHLRC2 ALS2 BCDIN3D ZNF253 MCTP2 ECE1 GPATCH4 MRPS6 CEP72 KRIT1 MRPL17 MTMR12 TNFAIP1 LIN52 SGSM1 MOB3A ARMC8 ZNF526 GPR68 AGAP4 NCOA5 JADE1 SPATA2 MNAT1 RAD51D VPS26B ACTN4 AFG2A SPN PDE4A F2R HCFC2 SART1 PPP2R2D ZNF594 IGF2R IFT27 MPHOSPH8 DGKQ MLLT6 TIMM10B RHBDF2 XYLT2 POGLUT1 MSMO1 MVB12A PTPRS COLQ DDX23 TEX264 MBTPS2 CDC25B VAC14 PSD4 DCLRE1C MPRIP VARS1 POR ZNF689 MUL1 ZBTB5 RIGI CAPN1 AHSA1 LITAF TRIM52 ANXA6 PREPL EXTL3 STAU2 HIPK2 ASNSD1 E2F6 USP46 DMPK LY6G5C TMEM187 DHX30 SH3KBP1 TGFB1 ELAVL1 ABI3 TBC1D22A ZC3H18 ZNF544 PPM1M ALKAL2 TUBG1 ZNF324 STAT6 TUBB ZNF550 WDR25 EPC2 MRPL46 CTSC FGFBP2 RIF1 SPATA13 MGAT1 ZNF230 FCHO1 CCL5 CSE1L FAM110A ZNF473 CCDC61 MBD3 SUN2 SH2D1B MAPRE2 FXR1 TBP USP31 ADCK2 TNRC6C ATP13A2 TOMM34 PTK2B SPRYD4 PXYLP1 TMEM184B XPNPEP2 TNFRSF21 UNC13D ATP2B4 SURF1 NAT10 ZNF74 ZNF12 WDR75 METTL6 STK39 CD7 IL2RG SELENON ZNF322 ZBTB43 POLR3D CBFA2T2 HOPX GPR171 FBXO42 RALY PIK3CA ZNF431 ZSCAN32 ZCCHC17 TRPV2 RBM19 EPS15L1 CRYGS MMAA POFUT4 EHD1 DCTN5 NEMP1 GLG1 PAQR8 PTGDR BRD8 DHODH ZNF175 CRNKL1 GCLM SNAI3 IKZF1 TAPBP ARHGAP25 PGLS HIF1AN MED15 FLII KLHDC4 IP6K2 SNAPC3 TMEM41A METTL18 FBXL20 GPR18 NCOR2 RYR1 ZNF606 ING5 ZNF584 ADAT1 NAXD B3GALT4 ZNF573 ZNF212 GCNA ADPRS FAM217B CEPT1 IL2RB PRELID1 ARK2C PPAT RNF185 BANP NAPB MAP1S DYRK1B LPAR5 CYFIP2 TBC1D25 CXCR3 KMT2B IRF9 UBE4B SLC66A1 LLGL2 ZNF678 IKZF3 GNPTAB PRR5L SUPV3L1 PIK3R3 SEC63 PTPN7 SYS1 RAB11FIP1 MTR MAPK13 ANAPC2 RBM10 TOB2 KIN CLDN15 UNG ZNF317 MDC1 ZNF671 B4GALT4 TAF5 NUDT14 TMEM250 PRUNE1 LONP1 STXBP5 SYNJ2 SKIC8 SSBP3 ZSCAN26 IRF2BP1 RFX3 ZNF189 RCN1 GPAM ZNF607 DHX36 AKR1C3 BATF CDAN1 PRR5 PIGV ST14 ZNF501 FHIP2A AKR1C1 PPM1L DUSP10 BORCS6 PAK6 FYRD1 TM2D1 MSANTD4 PPIE PCSK5 TMEM115 PARD6B UCKL1 PHF13 ZNF746 LIMA1 ZBTB17 NAA15 ILRUN CDK17 MON1B GMEB1 MTAP PIP5K1C RIPK1 KHDC4 ANKRD46 RUNDC1 ABCC10 S1PR4 SLC35A5 POGLUT3 USP19 PCIF1 ZNF35 ELP2 ZBTB3 ANKRD40 IRF3 CACNA2D2 PPP1R18 LAT RNF44 CASP8AP2 NUFIP2 NAA25 TFB1M YARS2 GHDC ZNF691 DGKK MYO1G ZNF75D TBC1D10C RETREG3 TFDP2 GSE1 BNC2 ZNF248 PELO DIDO1 GAB3 KEAP1 PEX11A CXCR6 PREB HLA-F CD274 IDUA C6orf47 APRT MSL2 TSC2 RC3H2 ZNF419 SNX19 CREB3L2 ZSCAN12 ASCL2 AKR1E2 SETD6 LRRC39 TMSB15B CDC23 HEATR9 CIZ1 GPATCH2L ANKH ZNHIT2 TSC1 KMT5B TMC8 KCTD10 ZBTB7A CERK GBA2 ZBTB21 ZNF182 NDE1 CUX2 CSNK1G2 RALGDS GNRH1 DIS3L2 VEGFB SAR1A GTF2B EXTL2 PCNT SMIM7 OSGEPL1 TOP3A C21orf91 ALG2 FAM53B ZNF618 SRPK2 DENND4A RRP36 ANKRD13C BLOC1S3 MAPKBP1 CCDC117 APOBR PPP6R1 XAB2 WIPI1 ZSCAN16 MIEF2 SLC44A2 CREBRF IGSF8 PRMT9 TJAP1 RGS3 SLC25A44 DESI2 PURA DRC2 WDR76 DHX37 OSBPL5 CELF2 FAM43A MGAT4A LARS2 C11orf68 ZNF831 NARS2 MT2A GXYLT1 MRPS30 NUDT1 NUP35 CRACR2A MED26 SMKR1 SIN3B DVL3 USP42 IL27RA RALGAPB MED11 TNFSF14 PRR14 PCGF1 TAOK2 TRIM41 IRAK2 ZNF26 TTLL1 HLTF MAPKAPK2 KLRD1 NAALADL1 RNF103 KIF3A POP4 PRKCI DDX56 HEATR1 COQ9 PRKCQ EFHD2 PLAAT3 CBX5 CDIP1 ZNF75A LRP10 UBE2H IDI1 DEDD2 ZNF786 MAPK7 CTC1 HSPA14 USP21 AHDC1 SYTL1 LRPPRC LRFN1 ITPRIPL1 TOMM5 GDPD1 ZNF543 DHCR24 CNIH4 ZNF354C ARSK KBTBD7 SFMBT2 TDRKH CSRNP2 SIN3A PSPC1 TERF1 TIMM10 SPSB3 UMPS TRMT1L ZNF416 ODAD3 CISD3 LILRA4 C1orf21 EIF4G1 ABHD6 RSBN1 ADGRG5 KLHDC8B TMEM41B RPS6KA1 SEMA4D SCCPDH DNAJC1 PTOV1 UTP15 GMPS CASZ1 PGPEP1 RAB29 NR1D2 ATXN7 HOXB2 KDM2A MED12 POLR1F GPR132 WDR5 C1orf174 YBEY PAK2 DCAF5 HIC2 FAM120C NAGS RHOC PXN ZC3H6 CCNT1 NCR1 PHYKPL EOMES TSPAN14 CD160 RRAS2 ZFYVE28 PNN BUD13 ARRB1 SMURF2 ABHD17A SARM1 TMEM216 ERI1 UBALD1 PPP4R2 GNAI3 ZNF443 UBTF CAND1 CBLB WDHD1 CIB2 BMAL1 CISD1 DDX55 TOMM40L NLRP2 CSMD1 CYP2R1 ERGIC2 PRDM1 ARAP1 ETV3 CLSTN1 TTLL5 MED17 CCDC28B UNKL CCDC174 SLC7A11 CLTB RPAP1 CMKLR1 OSBPL2 VIRMA ASB6 MAP3K4 LIG3 WIPF2 SLA KIF21A ADGRG1 TRIR BRF2 VGLL4 CCDC43 MAF ZSCAN2 POLR1C PDCD2L ZNF224 PTCD3 ZNF585A ZNF226 GNGT2 MCF2 FKBP11 MLEC TTC38 NPTXR CACNA2D3 CCDC102A CD244 CCDC107 GALNT10 MAST2 SAP30L DSTYK NFYA ZCCHC3 ANKRD52 EIF1AD EXOSC1 TRERF1 UTP25 KIFAP3 FBXO45 ITPKB GTF3C4 LRIF1 COQ10A SAMD4B PDGFD PKD2 CD81 ABCG1 MBNL2 MTERF1 FAM131A FITM2 TBC1D17 ELAC1 ZNF614 LMBR1 KDELR2 BFAR LBH PPP1R3B FXR2 TNFRSF10B OFD1 SLC25A20 RER1 NDUFAF7 PLOD1 CMC1 ZNF57 MFAP3 KCTD5 GATAD1 ADAMTS1 HACD3 PRPF38B TERF2IP ATAD2B RRP9 DOLK GGNBP2 FKBP2 GLS MEAF6 FMNL3 BANF1 CTSW PEAK1 SMURF1 HELQ FAM219B MCM8 ZNF184 RTL6 CD2 RBM14 GZMB PAFAH2 ZFYVE1 SETX SEC22A B4GALT7 CCND2 PYROXD2 PHF12 TMTC3 ENPP4 SYTL3 CDC42SE1 ZBTB20 CTU2 MOCS3 CDC37L1 APOL6 LCMT2 PTGDS ZNF232 SETD4 CCDC15 ZNF566 CUL3 INPP5D CAD HSPA1L PTPRCAP TRIB2 HPS4 METTL21A PPDPF ZNF565 ACVR2B BTRC BCL7C MRPL4 CIMAP2 TRIM37 STK38 LSM11 DMWD SLC41A1 ZNF268 IDH2 MUS81 WDR37 CBLL1 RBM18 ZNF3 TNPO2 STK17A RPP38 KPNA6 ERCC4 ZKSCAN8 GEMIN5 ARL4C ATL2 TMCC3 ZNF692 DET1 HDDC2 FBXO31 G2E3 AGAP2 CLDND2 NAA60 HYOU1 FLCN WDCP ALKBH1 SLC67A2 NPRL3 RPS27A PGAP3 ACADVL FBXO46 TIAM2 INTS5 GFUS SLC19A2 SLC20A1 SKAP1 IST1 CEP76 ZNF76 BRD2 MAML1 PPP1R3D GOLGA8N PDXK PHF11 EPM2AIP1 SLC25A15 SCARA5 CENPL EVL MED20 HENMT1 SIK2 ZNF398 MATK GPR65 ZNF649 DUS3L USP37 CLASP2 SIGIRR CASTOR1 ARHGEF26 PHF1 ENO2 MGA ATG101 TOP3B C16orf95 SLC10A3 ARID2 ZBED8L MEX3D ZNF79 DDX31 SAC3D1 GFPT1 YPEL1 RLIM BAZ1B MED14 SLC26A2 ZNF266 ZNF91 KLHL28 ABHD14B EFHC2

Column: 12888_2025_6512_MOESM1_ESM.xlsx-GSE27383-Unnamed_1
Genes (944): DOCK7 ABHD1 MTRF1L CD83 PTP4A1 LMNA CENPW PMCH ETS2 MEFV YOD1 MTPAP FECH VTI1A BCL2L13 RETREG1 AIMP1 GDAP1 ADAM17 TAPT1 TFDP1 SIPA1L2 EXOSC10 TCF12 KPNA5 COX17 JAM3 TLR2 POMK NDST2 BCL2 SPRY1 PNISR CNRIP1 CTLA4 ZMYM2 GK3 SLC38A11 SH3BGRL SSBP2 CD84 FBXO33 N4BP2L1 DARS1 SORT1 IGK OSR2 CNST NIPAL2 GNAS ENTPD1 EDNRB STXBP3 DMXL2 ZNF281 SEC14L1 ATP11A RIPOR2 MCFD2 TECR SUCLG2 GPR27 ACAP2 SAR1B FOXP4 DSG3 OR2H1 RIOK3 FOXN3 SGTB BMP2K FAS GAMT MAGOHB CYP1B1 KCNMB3 MTMR6 C5AR2 UTY PARM1 CD55 LARP4B GCNT1 IFRD1 PTGFRN ATF6 HACD1 TMEM167A CDK6 NAMPT RBM47 KIF5A MILR1 RAB3D MARCHF5 GYPB KCNH8 ARHGAP10 DNAH6 RBM8A KCNH4 PRMT2IP MEF2C ARL4A SLC2A5 NPL FH PRKACB ZCCHC7 ABL2 ZFC3H1 MED23 CLEC4A NTNG2 ENOX2 RNF138 AHSP FEM1B CPXM2 B2M SLC16A5 RRAGD YRDC STRN3 HFE RNF103 YPEL2 USP12 HEMGN DUSP1 PKIG SCML1 HMGB2 MMP9 GPC4 GPR160 MSH6 TBC1D22A ACTR3 TOX2 HRH4 TLE4 SORD MYO15B TMEM134 RAC1 CDC42 ELL2 SLITRK4 CST3 LY96 CSRNP1 GPRC6A FZD5 PIWIL4 OSER1 FGFBP3 ITPR2 PTGS2 RPS16 EPC1 BCL2L11 CD44 VEGFA SLC44A1 CNNM2 APOM CLIC4 SAPCD2 SUN1 TP53INP1 IFIH1 TCP11L2 MEF2A CLASP1 ATP6V0A1 BACH1 RSRC1 ARFGEF2 GASK1B SHTN1 MCL1 FAM124A MEX3C TMEM14C KIAA0232 MAP7 SAXO1 ARHGAP30 TCTN2 TRAPPC9 PROM1 MARCHF1 MGAT4A NECAP2 DRAM1 CEP112 NDST1 STAG3 CLCN4 FBXO7 SMO NCKAP1L IL17RB KLC1 GBX1 ABHD13 MLLT6 SGK1 SBF2 ANKRD44 CEACAM19 ASCC3 BNIP3L CYP2D6 ECHDC1 RBMS3 STX2 CAB39L SLC6A6 CITED4 JMJD1C C2CD3 KLHL5 MYO1B PHLDA2 PTGER4 ATE1 MANSC1 DICER1 TTC32 CCNL1 UBA3 RNASE1 RLIM YEATS2 IRS1 SAMHD1 BSND HBP1 GPR15 DCN CUL4B HNRNPDL TMT1A MIMS2 PLCL1 PPP4R3B SLC23A3 PLPP5 EIF5 TNFSF8 ARMH3 TTC7A RNF141 TPR RBL1 CACFD1 CDC40 ZFP36 STK33 CDYL2 ME1 JUN PLD1 MTARC2 CLEC12B SLC25A46 EDRF1 BCLAF1 ARHGAP24 SOCS6 C9orf72 ICA1 LRCH3 CHMP4B ABCB4 RNF139 TPP2 ZNF667 KAT6A BCL6 NUP160 FLYWCH1 MUC1 HMGB3 ZNF527 DNAAF3 KCNK15 SERTAD2 IQCN MED13L PTEN BIRC3 PDLIM5 CCNG2 IL6 SP3 ATF3 PLAGL1 ALDH1B1 EPB42 ARMC8 ZIC3 FCAR TCL1B VCPKMT DGKE PXDN PIM3 CEP290 MKKS MIER1 POLB STRADB BCL2A1 KCTD20 RMND1 MSR1 EGLN1 KLF11 ATXN7L1 DPP6 ZNF711 LAMP2 CNTLN NFKBIA ZNF507 SEMA5B REEP1 AREG OTUD1 NECTIN2 IKZF4 ZFP36L1 TCP11L1 BEST2 KTN1 FUT4 LMO2 CEACAM7 BAG5 NMNAT2 AK2 RABGEF1 MOB1A ADM CBLN3 ZBTB44 SMAD1 TMEM107 DAPK1 SLC4A1 DNAJC5B MAP6D1 PRPF18 ASRGL1 TUBGCP6 USP7 CA1 OR14J1 SGMS1 STRBP PPARD NUTM1 DDO PCIF1 JUNB ZNF326 CDCA7L KLHL28 UAP1L1 EGR1 HAPSTR1 RGMB ITPR1 DZIP3 FBXL17 TRIM10 ACP5 BLTP1 DPY19L4 KDM7A RMDN1 TMEM174 AQP9 C3AR1 SREK1 RBM33 FCGR2C GNG10 ARSB SKIC3 TRPM6 FUT3 ORMDL1 CREG1 OGFRL1 MBTPS2 BNIP2 ATP6V1C1 DNAJC10 YME1L1 PCMTD1 CEP170B PPFIBP1 GIT2 PIKFYVE MPZL1 COCH TFRC DPPA4 TUBA1A ARHGEF40 WWP2 CD82 BTG1 FANCI SPTSSA EED CUX1 CNTNAP4 NLRP3 TCEAL4 DNAJC13 CCDC59 TANK KIF13A SETMAR ERO1A FAM241A FAM90A1 BMAL2 GNB5 ZNF101 CDC42EP3 PECAM1 MAPK6 C8B ADAMTS6 METAP2 CXCL1 WIPF1 N4BP2 MATN1 GNAQ NRG1 UBE2D1 CXCL2 POLR2J2 MKI67 ESR1 FCER2 TMOD2 PAPOLA GLIPR1 VPS8 USP6NL CCDC88A FLVCR2 CAPZA1 TASOR2 LY6G6C ZFAND1 RNF217 TLR10 TAF15 CTSS ANXA4 PIK3C2A ADAM9 CPVL SPECC1 TMEM123 KCTD3 NR2F6 BTG2 MROH1 SYT7 SWAP70 TNS1 OR8D1 OR5P3 KATNBL1 MED14 MBNL1 CTNNA1 SLC22A16 USP32 FANCB CHD9 SUMO1 ST8SIA4 NT5E EGR3 CTNNB1 RNF10 SERAC1 DEPP1 PSMB2 GAPVD1 TLN2 HMGB1 PCGF5 ALCAM YBX3 CELF1 FKBP15 GALE SOX30 CD180 FXR1 HYCC1 TNRC6A NRIP3 CCDC6 NDUFA10 RPAP3 KMT2A LACTB2 KLF4 PDE6D CCDC71L HUS1B ELOVL5 HPGD ZC3H12C TMED6 ALG14 RAB11FIP2 RASGEF1B SLC30A5 FAM114A1 RHOU CRLS1 PDE7B ALG13 ALAS2 LATS2 UBE2J1 SLC22A4 DSC2 MTRR PLXDC2 SNX13 AGPS MCUB IFT57 SLC25A24 TAF4B SRSF3 COPA PICALM GGA1 RIMS2 CYSTM1 RBBP6 OR1J2 CDH22 RASGRP3 SUB1 DCBLD2 CRHR2 TRIM8 LYST TMEM87A CLMN NAV1 ZEB2 RC3H2 ATP9B SLC25A37 U2AF1 CNOT7 ALOX5 RB1 MYL12A KLHL7 HSPA4 SOCS3 ZFAND5 NFIL3 CCDC138 SP100 ELF2 INO80D MED12L DNAJB9 ADAM19 ZNF92 ATF4 ING3 STX3 MAP3K2 STXBP5 UBE2D3 PMAIP1 TPM3 NPIPB15 MAGI1 NR4A2 GPR101 ITCH PIP4P2 SPG11 NEK6 ATG7 FOXP1 CD59 MAP3K20 PDK1 TREML4 BRPF3 FBXL5 EIF1AY RALGAPA2 TMEM14B TULP2 NOTCH2 MYLIP HIVEP1 PIGZ MIB2 SLC30A1 BUB1 USP48 TROAP SCAPER NDUFA5 EIF2AK4 BCL10 STAT3 HORMAD1 TRIO SSH2 RNF150 DCP2 MAFG ACP3 DCTN2 PLA2G4C PGM2 SELENOI IRF4 SCOC ZDHHC21 GPCPD1 UBA6 PHTF2 BTK ITGB5 HPGDS NFKBIZ PGAP1 GK TAOK2 SPRING1 C6orf62 POU2F2 KRAS NSD3 MBD2 WDR37 ADAM28 CTSK WTAP TRIB1 IL2RA ANP32A FKBP9 STEAP1B RREB1 DNAH3 FRS2 NCOA3 CCDC32 EDN1 PRELID3B SETX KIF2C OAS3 TAB2 MEGF10 EAF2 ZNF24 BPTF WDR26 SLC38A6 TLNRD1 TTN URB1 LONRF1 ATF7 FFAR2 CLIP3 PPA2 TMEM37 SRSF5 RCSD1 SFN GREB1L KCNG1 RP2 C11orf71 SIRPA CYP27A1 PLK2 U2SURP PNO1 ETNK1 RECK SLC6A13 OSM FKBP10 ATL3 HDIP1 ZC3H12D ATF6B G0S2 NEK4 NPEPL1 MARCHF7 SLC15A2 CPEB2 ZNF318 ZNF277 COA1 HCAR3 OAT RADIL VCAN APBB1IP MAPK8 HLX RHD AFF3 NEK11 CYFIP1 ZBTB24 CXCL3 ZG16B CHD2 CD36 APP PDS5A DLG4 PAIP1 SPTLC2 KLF7 SLC25A40 PDXK SLC19A1 CRMP1 RAP1A HPS1 GJB6 ZNF107 TLR6 LACC1 MLIP EGR2 CSGALNACT2 ATF7IP2 PGGT1B TENT5C SRSF4 DMBT1 SSBP1 HOOK3 CPNE8 RAB2A CDC5L MCM3AP FCRL1 DYNLRB1 CES3 TRIM25 EIF1 DDX3X LPCAT2 ANKRD13C DUSP4 PLXNA2 AFF4 CIMIP2A CPAP CYP2U1 EEF1AKMT2 FBLIM1 CKAP2 TAX1BP1 CTBS EIF4G3 EEF1A1 DCUN1D5 ZDHHC19 CRYZL1 NUFIP2 SSTR2 ARF1 DDX3Y FAM20A HVCN1 CD40 ING2 SAMSN1 QSER1 MED6 HLA-DOA DACT1 RIC1 KRT10 CDKN1A EPB41L2 MARCHF3 RFFL DDX52 KLHL6 HRH3 STK32B S100A10 BACE2 NFKBID IRF2BP2 RNF130 PHC3 SON FAAH2 PID1 RCHY1 STRA6 B3GNT5 SNX2 CDK14 CXCL8 LRG1 KLF5 SPTBN1 MTHFD2L AP1S2 CDK19 SPART RPS8 P2RY6 KCNIP2 SMIM24 SLC1A3 TCEAL3 DESI2 EIF4E3 FBXO3 SRD5A1 ANKRD10 CRTAP LIN7A CNR1 CHML ZNF638 RGR BTBD3 IMMP2L TBXA2R CAST MTM1 TLR1 MITF F5 CFAP95 AGFG1 RBM26 SYPL1 PTPRK FBXW7 BLTP3B RCBTB1 TMEM68 NQO2 PAWR PAX5 ASPH RAD23B MALT1 ATP5F1A SPOPL FYB1 NXPE3 PLEKHA8 ACSL1 CLEC7A NEBL HBD STEAP4 ANTXR1 ARNT GAPT PKHD1L1 DNAI4 PSPH STK17B CPA4 GALNT2 LRRC4 STOX2 BCL2L14 ITPRIP SORCS1 GADD45B ENPP1 RHOQ CCNT2 KDM6A PTS DCUN1D1 SCAF4 COX5A PDCD4 MLPH SLC12A9 SLC39A1 SYNC TMEM154 GTSF1L CR1 SKAP2 CH25H RAB27A BANK1 PET117 ABHD11 CMA1 HDAC8 PHGDH COPS2 TLR4 CYSLTR1 H1-0 PLEKHF2 ETV6 CCDC136 CMTM4 ZNRF4 COL18A1 TBC1D1 FAR2

Column: 12888_2025_6512_MOESM1_ESM.xlsx-GSE38481-DEGs_of_GSE38481
Genes (454): ADRA1B SFXN2 VRK3 TRAPPC11 PUF60 IMP3 CNOT11 MEN1 TNFRSF25 AHNAK ALKBH1 SLC23A1 DESI1 ACTRT1 RRP7A GLA IL4I1 LRRC26 SERTAD1 RPUSD1 TIGD5 GTF2I SNUPN POU2AF2 TES GSTO1 HDAC3 CACYBP RASA3 CLPTM1L NCBP2 SNU13 TMSB4X RMDN3 LAGE3 RGS10 CTPS1 MCAT UQCC1 F2R NUDT1 TMEM268 MBD1 MRPL14 AP1S1 ACVR1B LAIR2 PLPP7 MYG1 DCTN3 MRPL43 KLRK1 DIABLO SCAMP3 SUSD3 PML PSME1 HCST PSMB9 KLHL7 NUDT16L1 ALYREF MAMSTR EIF3B HVCN1 TAF15 PLA2G4C CYB561 AMACR NOD1 OGG1 GNA11 UBB PSMA5 SLC35A4 PJA1 ENDOG GPN2 MPDU1 PFDN1 ATP5F1D NME2 SLC25A5 CATIP SEC61G XAF1 OAS1 GPBAR1 E2F4 JADE2 AIFM1 TWF2 GBP4 SLC35A2 SELENOS PSMB10 PLAAT4 PYHIN1 KRTAP19-7 COMMD4 PMEPA1 ICAM2 PEPD RAB8A OPN3 STAC3 UBE2I BACC1 UBL7 GUCA1A UBE2L6 DLST EHD4 COG1 GNPDA1 ZNF672 HOXC6 PDCD2L BCCIP IFI6 CCS WDR77 GATD3 DUS3L NAA20 MED10 HBG2 DRAP1 CCT7 AIMP2 MT1A TOLLIP GMDS RBM4 IFI44L TYMP IL10RA PLAC8 AMY1A MAFA LDOC1 KDELR2 PSME2 SDHAF1 FHIP1B AP2S1 ABCF2 IRF9 PTRH1 M6PR SV2B AKR1B1 PCCB CSNK2A1 LTA4H PLD3 FBXO31 NDUFA11 ZNF428 IFT70A DYNLRB1 ATP6V1F HERC5 COPE PHKG1 FXYD5 CDC14B EXOSC5 PGAM4 LCMT1 ATP5PD DDX31 SOD1 GNGT2 CD247 FBXO22 NRROS CMTM3 SBF1 ALOX15B FGFBP2 ELP5 S100A9 GAR1 DNASE1L1 ELOA COX8A ECH1 CALM3 SRI ZBTB18 DNAJC17 CIB1 GPI DPH7 GTF2A2 FLYWCH1 NGDN LGALS3BP APH1A CCT3 TMEM160 DGUOK UBE2L3 TMEM47 PSMB6 MGST3 TAAR8 PAIP1 ASPHD2 RBBP8 FKBP2 PSMB1 IL15RA ABHD6 SMG7 IFI35 PACSIN1 CAMK2A BLOC1S4 COX5A BANF1 HBE1 BCR VPS28 ZMAT5 ELP4 ZBP1 FASTK MRPL46 DCTPP1 COX5B INPP5K PTPRR LILRB3 TMEM9 MMP11 ZNF668 ZNF320 ZNRD2 SLC35B1 HSPBP1 NGF MCRS1 PRDX4 IFT38 COMMD7 CSTB PLCB4 CTBP1 ATRAID ECHS1 RHOF ZNF740 OCIAD2 CRB3 RNF126 RXFP4 SIPA1L3 CFAP20 EPSTI1 GART SNRPB2 AFG3L2 RHBDF2 ABHD8 NLRP7 RMC1 MRPS12 BPIFA1 HSF1 TMEM39B SOX13 GYPC TMEM179B SIGIRR SIRAL2 STUB1 FOLR2 OGFOD3 POLDIP3 QPRT DYNLL2 DDX19B MOB3C DOK2 CAPN5 TICAM1 AATF SPAG7 ALG1 TMED9 MX1 ITIH5 WDR86 EIF5 HOXB6 TRMT112 CFL1 EDF1 KEAP1 NDUFAF3 RPL29 CIRBP LSS ATP2A2 UQCR10 MAF PSMB2 TOMM34 CALML4 EMC4 VMA22 RNF220 CADPS COA3 NDUFS8 CASTOR1 TRADD CMC1 SLC39A3 MXD4 ATP1B3 RPS12 DMAC2 RBM28 TMSB10 EIPR1 PARP6 PSMG2 PHAF1 DYNLL1 BTF3 COLQ TMEM41A NDST2 CDC37 FBXO6 VOPP1 ILRUN SAXO5 PI4K2A ITFG2 DOLPP1 BCL11A PALB2 AK2 GSTP1 LY6E WWP2 FBXO7 COMT VPS72 HBG1 SNRPB SLC2A11 PIGC NOL7 FEZ1 NECAP2 CYB5A SLC3A2 GET4 NDUFA3 CSTF2 CXCR5 NTMT1 ERP29 IGFBP4 DDX47 DPF1 HYAL2 PHF11 EMP2 LIX1L NUP50 ODF2 ATP5MC2 CTSC CCDC12 PLEKHA8 CD81 HPS6 APOBEC3G OCEL1 CHMP6 LOXHD1 ARHGEF19 IDNK CARD19 BDKRB1 MRPS30 COX17 ST3GAL1 TIMM23 ANP32E TM9SF4 OAS2 KIR3DL2 MFSD2B LAIR1 DNAJC7 SLC43A3 RUSF1 PRSS21 CCDC71 BCAT2 HSD11B1 RAB20 RDH16 PDXP HEATR1 SMAP1 ARRDC2 LYZ ERBB4 ECE2 NDUFAF2 GPA33 NDUFV3 TESK1 SCML4 SLC66A2 HM13 RMND5B MRPL53 HBA2 PSMC4 CLTA SPO11 POLR2F ZNF576 SYNGR1 TBCC SLC25A22 CMTM7 ATG4B TFIP11 ZNF362 APOBEC3F RORC DDX54 BUD23 MYPOP CHRNA6 ISCU MICALL2 ASIP ZNF598 ZFP64 SGCA AKT2 SCO1 MRPS7

Column: 12888_2025_6512_MOESM1_ESM.xlsx-GSE38481-Unnamed_1
Genes (486): KRT80 CPPED1 GDE1 LPP TMEM17 SUZ12 RAB11FIP1 IFNAR2 XTBD1 SOFU1 ZFP36L1 PIK3CG RHOB NOTCH1 ZNF430 WDFY2 MBOAT7 CHGB GTPBP8 NBPF3 SYN2 KCNH6 PPA2 RBM47 UHMK1 DOK4 USP49 TMEM154 ANP32A CFP RAB31 PLCG1 ZMAT3 ERGIC2 NFKBIZ IL4R SNRNP35 WDR74 ZDHHC18 PRXL2A PLA2G2D LRRN3 DENND4C SDHC PBXIP1 CMYA5 CREB5 CNST LEP TRPV6 RO60 CCR8 EIF2AK4 NIBAN1 KIF3C ARL14EP TDRD1 XPO6 BCL11A ADGRE5 STAT3 AVL9 ERAP2 PIK3CD PTBP3 SPDYC CARS1 MMP25 SLC7A8 CCBE1 GTF2H1 DBT KMT5B BASP1 TTPAL BLZF1 ZNF431 OLFM1 ETS1 HLX ZNF549 BAIAP3 MEF2C RNF170 PTK2B EXO5 MED1 OCIAD1 ATXN1 ARPP21 TMCC3 TMX4 PLAA LRG1 USP14 WWC3 SRP72 APOBR TDP1 BLOC1S6 SMARCA2 CPQ RTN3 ASAP1 JUNB TRIM56 GALNT4 DTWD2 KDM5B TYK2 MAGT1 FOXN3 MCM8 BIRC3 RFX2 YWHAG SLC26A8 SLC22A1 ZNF652 N4BP2 AGO4 TRAPPC8 PSD4 PAK2 CRCP ZNF148 CLEC18C ZNF483 DYRK2 TBC1D14 ARL16 MCL1 ATG16L2 VMP1 ALPK1 RAB37 ARHGEF12 ZNF785 CUL4B PPM1K EPN2 NPEPPS ADCY3 ACTR3 PDCD4 ST3GAL4 UBE2J1 PTPRC LMOD3 RGL2 PAPOLG KLF6 SLC12A9 ZNF682 NARF ALPP FLOT2 CFLAR FAM133B METTL9 KGD4 HDHD2 TRIM25 ABAT DAAM2 NSUN7 SMIM12 TACC3 ITGB4 TATDN3 CORO1C SRPK1 PPP2R3C FKTN ZNF438 MAPK8IP1 LRRFIP1 SPTLC1 IQSEC1 B4GALT1 SRRM2 HAUS4 ADAM17 RECQL ZNF813 ARID4B CSDE1 TMEM267 KISS1R NQO2 ARHGAP19 LILRB1 NCOA3 PPM1M ETV6 IFNAR1 AHNAK MSRB1 PRCP RMND5A METTL21A UBE2B ATOSB BICD2 TIPARP SASH1 EID2B LIAS NUFIP2 RYBP ASB3 ZC3H7B PPTC7 TGFA PHF23 TNFSF14 SKIC3 SYNE1 AQP9 SBNO2 ATP2B4 CHSY1 FAM13B ZNF33A PHF21A DDX51 PHF20L1 ZNF577 SEC24D MAPRE3 VCAN IQGAP1 LIN54 PPP1R15A CSF3R GAPVD1 SLC2A3 COP1 NT5E LAT2 CD93 NIPBL ZYG11B MAN2A2 CSF2RA SSH2 PLIN5 PKN2 MYO1F TLE3 QTMAN NLRP8 MBNL1 MAN1A1 CNTNAP1 DNAAF11 APBB1IP USP8 HNRNPU HNRNPC KDM4B CDAN1 TRPM6 TNPO1 TOP1 TLR1 CANT1 INHBB MGA PARM1 NEDD9 CEP19 CAMKV DSN1 MAOA CTBS DIP2B EIF3A XRCC2 HSDL2 PHF20 SEMA3E CRTC2 RPL7L1 USP20 AVIL KIF1B NDUFAF7 PNPT1 ACSL1 DMC1 COA8 ARPP19 TUBA4A STX6 FKBP1A BMP2K ENTPD1 RPN2 TRIP12 DENND3 KAT6A LAMP2 MTF2 IPCEF1 GDPD3 HNRNPUL1 TRIB1 ZBTB24 BAZ1A NT5C2 PHAX SIPA1L2 EXOC4 THBD GALNT3 NBPF11 PACSIN2 USP33 SSTR2 CERT1 KDSR GMCL1 SHROOM4 FRAT1 ZBTB44 CHRNA10 RASGRP4 ACAP1 HYPK AIRE SLC30A7 KCNJ2 ZNF57 LCOR MYOM1 SMARCC1 CHRNA5 EBLN2 TECPR2 ANAPC16 HOXC11 MAP3K2 MINDY1 SLC16A12 PIM3 FMC1 CDK13 TRAK2 TRIM39 NOTCH2 PHIP ATG12 LBP UVSSA NF1 TLR10 MAP3K20 NRDC TAOK1 MXD1 RNPC3 SPIRE1 NCOA1 KCTD20 OSBPL1A MAFF SLC17A1 GTF2I TRIM13 MYADM SULF2 INIP CREBRF RAB24 MCMDC2 IRF2BPL ZNF398 RNF24 FGD3 CFAP418 BCL6 DHRS13 IDS SCAMP4 CTSS MTHFS ZNF585A DUSP22 MYO9B CYTH4 WDR26 DAPP1 DDX6 CACNA1E UGP2 LGALSL FKBP14 BEST1 IL17RA THOC5 SLC2A11 UGCG BICRAL MVP VHL PCTP CHD7 FAM20C DARS1 CDK19 PEX6 GSK3B CMKLR2 C1RL ZNF69 FAR2 CREB1 CSAD TUT7 NLRP6 LMNA GABARAPL1 PYGM TSSK3 TCIRG1 REM2 IGF2R SORL1 GALE NCF4 ITGA6 PLK2 NXNL1 RIPOR2 PREX1 HAPSTR1 TTC32 SHCBP1 SYNJ2BP MTPN TLR5 SPTY2D1 KCNJ15 HK2 KLF3 ATP1B4 LRRC25 CASP5 SLC44A4 SNX11 STAT6 SLC17A9 ZNF20 CHD9 PRKDC APBB3 ARHGAP9 MBD4 LPAR2 TTC8 RPS6KA3 SLC35E1 MBOAT2 TSPAN7 RHBDL2 ZNF280D PIGX AKIRIN1 IL18 ZNF786 ELF2 KLHL8 UBE4B TNFSF15 ITGA5 INTS6 ACTN1 NUBPL TM9SF3 DCLRE1C ZNF394 NFX1 UBR2 DUSP19 MYO3B
